Source: Rummagene, which extracts columns of genes from supplementary tables. Genes are given as human symbols even where the study used another organism, and not in the table's order.

Genes (1366): CARD19 C12orf76 NIP7 ZNF384 MTRR C11orf58 TMEM41B CNOT1 NOTCH2 SRSF4 ASCC3 GRB10 MTMR11 MAF1 PPP4R3A COPS7B BCL3 TFIP11 TRA2B GLS NDRG1 ATG12 MAPK8IP3 CENPT RO60 RABGEF1 NIPA2 CHD2 IDI1 CYRIB PCNT ABCG1 DDIAS HIRA MARK3 CPOX GPER1 PIEZO1 RSBN1 ABRAXAS1 LMNA CLK2 TRIM16 PAFAH1B2 ARHGAP32 CCT4 TNS2 REX1BD TOR3A SLC43A3 KCTD5 UBE2J2 TRIM14 STXBP2 PTPRA SRSF3 TNFRSF12A NOLC1 PCCB MRTFA ARFRP1 KAT6A PRTG EHBP1 NRN1 STAT3 OPA1 DYNC1LI1 PSMD2 NACA SPOCD1 RAPGEF6 VCPKMT NSD2 TRIT1 LENG8 UBE2L3 TENM3 HES4 NPM1 SEMA7A SRSF11 SAE1 MSI2 GSPT1 DCTD SON PIDD1 HMG20B GTF2IRD2 PAN2 IL17RC ATP13A3 IFRD2 AEBP2 LTBP3 UQCC1 CCM2 SDHAF2 CHTF18 LRRC37A NCKAP5L SEPTIN2 TBC1D2B ZNF687 APMAP EIF2B5 RAPGEF2 BCL2L11 SLC11A2 RECQL4 CUL9 ZNF75A C6orf136 LBH FHIP2B SKA3 EPS8L2 AFF4 RPS24 PRMT5 FLNC MPRIP CHD3 FXR1 DGCR8 BLOC1S5 FAT1 ATP11B ST6GALNAC6 DUSP10 FAAP20 PFDN5 SNX18 S100A4 CDIN1 HNRNPH3 KDM2B HAGHL PARD3 NFS1 RHOT2 OGA LRCH4 RNPS1 JARID2 ELK4 ADCY6 WNK1 MAT2A ABCF2 UBE2I PDCD6 REPIN1 COPS8 MCRIP1 GLYR1 RMND5B DVL1 ATP5MJ RAB5A ARF5 EGFR HMBS FMR1 ZNF407 TRAK1 COA8 SELENOF STAG2 PPM1J PRDM2 CSNK1E MATR3 CMTM4 SUN1 EMSY RSRP1 CCNL2 TMEM120B LY6G5B ZSCAN31 PIP4P2 TMEM79 NDUFV3 RALGPS2 PHF20 GTF2IRD2B TIMCC ATP6V1G2 WASHC1 PALS1 CCS MSRB3 ITPRID2 GALT QKI TM9SF3 TMUB2 PAQR3 PALLD SH2B3 SMIM29 LPIN1 MEAK7 COPS3 CSNK1D EIF4B BAG4 PRRC2A DEDD2 STX16 SENP5 RGS12 CAPN2 PFAS SNX5 LARP7 WDTC1 HNRNPDL GNL3 PHF8 DENND4C DPH2 ETS2 SRSF2 GTF2H4 C19orf44 CDIPT SLC37A2 RAP1B DPH5 GUK1 RPL10 NAMPT INSIG1 TPRKB TRIM11 PNPLA8 MIB2 FAM131A RPL17 TMEM205 PIP5K1A LZTFL1 TPCN1 SMYD2 C7orf25 EXO1 ZHX3 ARMC7 RASAL2 PPP1R12A WDR53 FAM53A PTK2 CCDC18 CASC3 LMCD1 CDC42EP1 ATAD3B E2F6 TAF8 NRF1 GSN TBC1D8B MBNL1 CHKB NPIPA6 MOGS TTLL3 KATNA1 ANTXR1 SIRT7 CALCOCO1 RPL14 NCOA6 RHOC SKP1 SLMAP OAZ2 ERCC8 FERRY3 AKAP8L ZNF7 SEC24C AK2 YWHAH AKT1S1 ZNF787 ATP6AP1 PKM RPL6 INTS12 RBM10 HIRIP3 NUP98 HMOX2 CTBP2 MAPK7 NPIPB5 IVNS1ABP COX7A2 TRIO C14orf93 TBCD NUMA1 FOSL1 CRYZL1 ZNF829 MITD1 CDK4 FBXL14 DNHD1 RPE GBA1 CPSF7 EEF1D RPL13A ST3GAL5 ATP5MC3 SDF2 AP1G1 SCAF4 MKKS RNF146 WTAP AP1G2 AKR1B1 DGKZ MAPK12 TAF5L POLM APTX FASTK LAMP2 JPT1 CSTF3 KLHL20 NXF1 CYP21A2 TRAPPC1 RPS6KC1 FMNL2 GGT7 ATP6V0E1 OGG1 PIGZ TSLIG2 GCOM1 CHTF8 NFE2L2 PALM2AKAP2 OAT GMNN WDR6 SBNO1 CUTA ZKSCAN5 COMMD4 NFE2L1 MEF2A AXIN1 RPS3 DNAJC5 QSOX1 TUFT1 PITPNB BRD2 HNRNPA2B1 ALKBH6 MCM3 PDCD2 HYPK KLHL24 BUD31 CDCA3 SMC4 CPNE1 MRM2 EPB41L2 EIF3I MGAT4B TIMM9 CDCP1 MUS81 HCFC1R1 U2AF1 FUT8 COASY PAK1 DUSP1 ZNF550 EML3 HNRNPK EIF4G1 SLC37A4 GIPC1 PMAIP1 RPS12 PTP4A2 PAPOLA ZNF638 CPEB2 TTC8 ZNF706 ANKLE2 NELFA SNX15 SS18 EPOR PIN4 RBM14 EIF1AD BACC1 PRR3 ADRM1 FUS ACBD3 RACK1 NT5C3A NUMB ARMCX6 CFL1 OXSM GLCCI1 RAB1A CNOT8 SLC38A2 TBC1D4 ACTR1B POGZ PAXX DLGAP4 USP14 UBE2D3 KLHDC4 AGAP3 COPB2 SPRTN BCL2L1 SUPT16H UGDH POLL ZSCAN21 BAG6 PDIA6 INO80E RAD51B MXRA7 SELENOH SNRPD2 ZZEF1 GOLGA8A CAP1 EIF3J PTBP1 AUP1 MZF1 ANKRD10 ZNF140 DMWD CLK1 SMG7 SEPTIN9 P4HTM FCHSD2 ASB2 POFUT2 PTGES2 RAP1GDS1 PRDX1 PWWP2B HAGH TEX10 SLC25A39 IMPDH2 SCYL1 PHF1 NUBP2 PSMA6 RAB5IF HMGA2 OPA3 SLC75A1 NT5DC2 ZC3H7A GPSM2 UBR4 CAMK2D TNPO2 IP6K2 WDR36 ELOVL1 RPL32 ELMOD3 ALKBH2 CABIN1 MCPH1 KLHL21 SLC38A1 EIF4A2 CENPI ZFP28 NKIRAS2 BTBD3 STPG1 BRD1 ANAPC5 PFKFB4 NOP56 KIAA0753 ATF6B ARGLU1 AHRR XYLT2 TSSC4 CTDSPL2 BIRC2 RPS3A ARIH2 CTNNA1 KLC1 MBD1 PHPT1 HMGCR MTIF2 LPAR2 PTPRM WASF1 SLC46A3 PSME1 HAUS6 CDC23 DDX5 ZGPAT FLNA ATRIP ATF2 HLA-DMA PPP2R5C DNM2 TMEM167B RNF19A RPL31 RBM23 TEAD4 PTRH2 MRPL51 PDLIM1 NIT1 BCCIP ERCC2 THRA HNRNPD SPRED2 PFKFB3 TPST1 MED29 SMARCE1 ZNF35 DDX42 METAP2 BRD9 SLC35B3 ZNF211 PQBP1 RIOK3 HNRNPU YME1L1 MSTO1 BRD4 ODF2 ACTG1 TRAF3 HCN3 PSMD13 DLC1 ABI1 AURKB ZCCHC14 RNF39 MCM7 PUM1 CCNK CNIH4 CD46 IMMP1L ZNF268 FKBP5 NABP1 RPUSD4 PSMD6 CARD16 TSN SGSM2 BDNF CNOT2 TOMM40 MLEC DDX3X DCAF10 ROBO3 TDG ATP5MG PDE4DIP TSPAN31 MCOLN3 FLOT1 TSG101 DOCK5 SMARCD3 BTG3 ZFAND2B SLC25A35 WDR74 DPM1 DHPS HDAC6 TMEM69 POLD2 SUPT6H DBF4B SRPK2 PLEKHM1 CASK RAD23A ATG16L2 PRDM5 ARHGEF40 TUT4 CENPN SMOX ZYX RNF4 SPG21 FOXN2 ZCCHC10 TMX3 DUS1L SLC19A2 DEK SMPD2 CLK3 LSS EIF5 MAP2K7 YWHAE SLBP SFSWAP STING1 OTUD5 LARP4B SNRNP48 MAGED2 REXO1 CHKA PHF11 CSPP1 SLC39A7 ENSA RPS15A YBX1 FNDC3A FTSJ3 SLC20A1 SLFN5 CHTOP MRPS33 SDF4 BFAR FASTKD4 CDC25C NAA25 CINP CTSA HDAC10 HPCAL1 GGCT KMT5B MTNAP1 CREBZF N4BP2L2 ORMDL1 NDUFV1 ABCF1 CELF1 CANT1 NLK OSBPL3 NELFCD SERF2 RNF40 TRADD NADK CSRP1 P3H1 CAPN10 STAG1 DCAF7 DLST ALS2CL IREB2 ZNF317 RBM33 GPR137 PCLO CTNNB1 CYBA MAP3K8 TAF6 PRPF8 M6PR TINAGL1 RANBP9 TUBA1A SBF2 ST3GAL1 CAB39 HAPLN3 CEP350 BAIAP2 EIF4G2 NFYC COX20 SPIN2B BEND7 SLC39A9 GPAT2 BBLN PRMT2 NEDD4L PDLIM7 BSG RIGI ORC6 PABPC4 SDCBP RPS21 CNOT9 KIF21B MANBAL FRMD5 ADARB1 DONSON THOC5 PML TENT2 EXOSC9 SRP19 THTPA GALNT11 TBCA PXN SLC29A1 NGLY1 ANKHD1-EIF4EBP3 PDK1 CHURC1-FNTB CPSF3 MAN1B1 BANF1 FLII EEF1A1 BNIP2 IQCC YKT6 ASXL1 PHETA1 ARL10 SAT1 EEF1AKMT1 ANKZF1 HYOU1 DTL ALG3 ING1 ARID4B FDFT1 RSBN1L SKIL APCDD1L CTNND1 CDK13 XPO1 ZNF274 MARCHF8 PI4KB APLP2 ACAA1 TSC22D1 GSS AP4B1 BUB3 GPRC5C CACYBP CTBP1 PRELID3B STARD3 AIFM1 ADAMTS16 REV3L ERCC3 EIF3E SCAMP3 CLOCK ANKRD9 SHMT2 RBM39 PHYKPL CKAP5 NDEL1 DENND1A GCNT2 PRCC LSM14B DMPK CLCC1 KIF18B VPS26C RPUSD3 C8orf82 EPN2 MYEOV TTC7A TSPAN4 TRMU CEP170B PPP6R3 SNX19 RRP7A FLNB BCS1L FMNL1 DCAF5 ARL6IP4 LIPA ELK3 DPY19L4 PHB2 POLDIP3 BOD1L1 TPM4 LMO7 MET TTI1 GADD45A CHRNB1 FAM193B HSPA14 HMGN1 AFDN FBXW2 RPH3AL S100A13 ZNF518A HNRNPAB CUL7 MYO9B RND3 RPLP0 ABCC5 ATP5F1D FAM53B SREBF1 DNMBP MIGA2 GTPBP2 RGPD6 MED15 MON1B AASDH HYCC1 DNTTIP2 BCLAF1 ENO2 DSP GUCD1 NPIPB4 RITA1 CCDC125 PIGA DDX24 MRPL36 RGL2 SNAPC5 TMEM11 MAMLD1 MBP ZNF12 CCDC14 TOP3B ZNF562 SEC31A JRK PPP4R2 ZFYVE28 TIMM23B RPLP1 SSU72 C1orf52 GLUL ZBTB17 EIF3F MAP7D1 WDR73 RNASEK TIMM8B TRIOBP ATP6V0B G3BP2 MAP4 PHACTR2 MRNIP LRP10 USPL1 RBBP6 PSMC5 TCIRG1 PCBP4 ACAD8 TYK2 RTF2 DIS3 POC1B NPIPA9 GEMIN6 MYO15B SACM1L MTDH NUDCD3 IER3 CRYZ TAGLN GTPBP6 TOMM6 U2SURP SNRNP70 SARS1 TCP1 THADA ELP5 SEMA4D SNRPA1 MATCAP1 CDK2 ROR1 RBM4B EDEM3 SLC25A3 VAPB SVIL PKP4 SMPD4 ECHDC2 ABL2 CCDC9B NAT9 AXL RPL30 SRSF1 MICALL2 ZBTB1 IFNGR2 APEX1 RFNG CIAO2A GTPBP3 RGPD5 FARSA SURF4 UBE2V1 LRRC51 EED KDM2A CEMIP2 PPP3CA ZNF415 ZNF473 WDR35 ZNF598 KHDRBS1 MAX PPP1CA PPM1B UBA52 ARRB2 RPL4 FBXW5 RUFY1 COMT PMS2 MAEA BAX ZNF202 NSUN2 SUGP2 CLK4 WDR13 ZNF232 ZWINT PICALM COG1 RSPRY1 GDI2 NEMP1 CCDC32 BRPF1 ADM DDX51 TNRC6A CKAP2L PYCR1 UBE2V2 NPLOC4 MRPL43 RSRC2 UNC13D SF1 RHOA NONO ARHGAP17 PUF60 NPEPPS ETF1 MICAL1 UNC50 DDX11 MAIP1 ZNF844 IDS RBM25 OTUB2 SMN1 TJP2 POLR2G RBM6 DUSP11 NELFE ZBTB21 IGF2BP2 MARS1 FAM91A1 SGCE LOC128966744 TPST2 PPP4C CCNB1 DENND5A NDUFA10 TMCO1 GNAI2 EIF4E FDPS UQCRB DIAPH1 SMARCA4 GSTK1 TSC22D2 HMGN3 CENPL SPATA13 PARP2 NFYA THBS1 CEP20 TTC3 NME1 FNBP4 ARPC4-TTLL3 TRMT112 GLRX CUL1 TUBA1B SCARB1 UBE2N RPL7A MSMO1 ZMAT3 TM4SF1 LARP6 TARDBP TOP1 KIAA0586 EI24 RPS9 KHDC4 C17orf58 TRIP6 EBP SGSM3 FIS1 SPRING1 YDJC VIM IPO5 LRRC37A2 KBTBD2 DDX39B PFKL FCHSD1 HMGA1 EIF4G3 CDK17 CISD2 DNAJB2 ATF3 C12orf57 SAA2-SAA4 ELOB ZNF839 RLIG1 TRAPPC4 FGFR1 HIP1R FAM120C DNAJB6 INIP ZDHHC5 METTL25B SEPTIN6 DRC4 POLG2 CRACR2B VPS26A EMD SYS1 SPATC1L DDX60L XRCC6 KCNAB2 MRRF HMCES KCTD20 ZNF552 MLPH MBIP SAP30BP DOT1L RARS1 SMNDC1 EMP2 PFKM DCUN1D5 MAP3K7 RMP64 PPP2R2A HNRNPH1 XIAP CNOT3 CD151 LUC7L3 SMN2 HNRNPUL1 SRRM1 SPAG9 ATL2 ERP29 DHX38 DAP3 NPRL3 AKT2 SNX13 ZGRF1 PRKAA1 DPAGT1 SYF2 DAB2IP ARHGEF28 BRMS1 ARFGAP1 PCNP GIT2 GNB1 NUP54 ANO8 PRP4K WAC WDR25 HNRNPR PPP6C LOXL2 MGAT1 SPSB3 MAP3K11 ITGA6 BLCAP ANKMY2 HP1BP3 LAMP1 NSMF ATP5MK ZNF84 NUP62 FOXO3 ANKRD13D LPCAT4 AMPD2 CORO1C ING4 PCID2 PCBP2 VEZT PRC1 MORF4L2 STAT6 MORN4 USP4 DENND10 RSL1D1 ZNF775 NADSYN1 RAD1 DDX55 SLCO3A1 CHM COL6A2 PPP1R42 TMEM259 MRFAP1L2 GOLGA3 SLC7A6 BTF3 ERRFI1 FKBP3 SRA1 OSMR LDHA CDR2 SAMD4A QTRT1 INTS8 SCRIB ANP32E EIF4A1 TARBP2 MYO18A CTIF OXA1L ARRDC1 MXRA8 MTFR1 UBAC1 SQSTM1 ZNF449 SPPL2B POC5 ATXN7 OSBPL7 NMT1 MFF HNRNPLL GPAA1 MARCHF7 LRP11 GRPEL2 MBNL2 POLR1C RETSAT RARA TMEM230 AKAP17A GOLGB1 TNK2 AZIN1 RACGAP1 MRPS2 NDE1 MINDY1 PAFAH1B1 METTL3 SCAND1 PRUNE1 YIPF5 LSR ZNF669 CDK11A PMPCA ANKRD49 CLDND1 ANKRD11 RAD51C MTMR1 WDR83 IFITM3 BABAM1 PROSER2 METTL23 RBM3 TCEAL9 HS2ST1 NAV1 VPS29 SEC22C CDK5RAP3 ZNF263 MICAL3 CFAP298 CARS2 ADH5 APOL1 DRG1 MDM2 DNAJB12 HNRNPC SLC25A37 RPL41 PPP2R5D SUPT7L CHPF2 FBXW11 PABPC1 TTC14 TGFBI RCC1 ANXA2 PMS1 UBE2G2 TPT1 FOS MRPL55 POM121 UBE2T CD44 ITGA10 MDM4 PTK7 NTMT1 TMEM53 MIS12 NUSAP1 MOV10 AMT ZNF837 CFAP20 SIRT1 DPP8 SAR1B LAMC2 NPAS2 LSM1 SHQ1 NKTR TRA2A COQ3 HYAL2 DNA2 SEMA3B ZFAND6 VEGFA NOP14 SFI1 PSMD11 TXNRD1 DHX15 NGRN ACADVL MAN2B1 PABPC1L GNAS CLCN2 IKBKB TP53BP1 GOPC FAHD1 NR4A2
Column: 41419_2023_6342_MOESM5_ESM.xlsx-Supplementary_Table_1-Unnamed_14
Caption: evaluate the effect of apigenin on TNBC transcriptomes, RNA-seq was performed using mRNA from MDA-MB-23**1**  Supplementary Table 1

Genes (1383): RHOC MSTO1 OXSM MAN1B1 COPS8 PIGZ YBX1 TIMM8B DNHD1 EXO1 FASTKD4 ZCCHC14 UBE2T DAB2IP PSMA1 RAP1B RBM25 PPP4R2 SF1 UBE2V1 HAGH ABCG1 RO60 PDK1 USP4 DPH5 IP6K2 PRTG LSR PTBP1 COPS7B EIF3J EPN2 BRD4 TARDBP HLA-A UBE2G2 ETF1 ELK3 ZNF518A MAP3K7 GIPC1 HMGCR BAX FIS1 HNRNPK FRMD5 NIT1 NFS1 TRAPPC1 RAB5A FUS COPB2 RHOT2 EPB41L2 SCYL1 RPL4 PTGES2 LTBP3 PHETA1 EHBP1 ARF5 PIEZO1 CYBA RAD1 RMP64 SPRING1 NRN1 NOMO2 PRCC LRTOMT PIGA MTNAP1 JARID2 BRPF1 PROSER2 SLC29A1 ERRFI1 NCOA4 SSU72 MTMR1 CINP GIT2 DUS1L RPL17 VPS26A KCNAB2 MATR3 SMARCA4 PAPOLA COPS3 ZCCHC10 ATP5MJ LIPA GSTK1 BAG4 CCNL2 METTL3 MARCHF7 PPP1R12A PPP2R5D TM9SF3 C6orf136 DUSP1 PPP3CA OPA1 PAN2 ASB2 KMT5B DIS3 MPRIP SHMT2 FARSA ATP6AP1 SRRM1 LUC7L3 FAM53B BBLN DCAF7 ATP5MC3 MOGS SCAF4 THADA OTUB2 SAP30BP FMNL2 CRYZ ANKZF1 DDX39B HMOX2 UBE2D3 SMPD2 DNAJB2 HNRNPA2B1 ACTR1B BLCAP WASF1 TRADD TUBB3 CPEB2 NEDD4L TBC1D8B MAP4 INTS8 PMAIP1 CNOT8 PHPT1 UBAC1 OTUD5 PRMT2 RPS12 DHX15 UBE2V2 CCT4 PPP6C TM9SF1 IL17RC PRC1 NACA PNPLA8 CEP20 FXR1 POLDIP3 TCEAL9 ARFRP1 PCCB ANKRD10 WDR13 MCOLN3 MAP3K8 RARS1 NOP56 NKIRAS2 ARHGAP32 CLK4 CELF1 STAG2 SPIN2B HCFC1R1 CAPN2 AKAP17A SNX18 LRP11 ZNF706 XIAP TMCO1 UGDH CCDC9B SPOCD1 DOCK5 CACYBP GOPC TNK2 SLMAP RPL41 WNK1 STAT3 FAM193B BRD2 DIAPH1 CDK13 DCTD EIF4A2 SLC38A2 MAPK7 GNAS METTL23 RPS3A G3BP2 MAX GPER1 RAD51B RAPGEF6 TBCA PUM1 TBC1D4 PRKAA1 EEF1AKMT1 RPL6 ACTG1 TM4SF1 RRP7A FNBP4 PTRH2 ARL10 ST3GAL5 TMEM120B MITD1 CHURC1-FNTB NAT9 NSUN2 ZNF473 ARMC7 DMPK PABPC1L RGS12 RPH3AL SNX19 LARP4B BANF1 EEF1D ZNF211 NTMT1 NDE1 MIS12 S100A13 POLD2 RACK1 MRRF NADK THRA RAD51C DDX11 SLC25A37 USP14 POC1B SRSF1 RND3 CASK DPH2 TSN HNRNPLL HDAC10 IFFO2 MRM2 WDR83 MYO18A SNRNP70 NELFA TAF6 IMMP1L TPM4 CKAP5 SNRNP48 PFKFB4 SLC39A7 SUPT6H CIAO2A CNOT1 TSLIG2 ZFP28 JPT1 GLCCI1 GLS TXNDC5 MCPH1 CRYZL1 CPSF7 KLHL24 ALKBH6 CTIF RARA ERCC2 MTIF2 GNL3 MTFR1 PDCD2 LY6G5B ZYX ZBTB21 GGCT ZNF35 GPAA1 ATP6V0B LSM1 SAR1B HFE MORF4L2 TOR3A PI4KB RAB5IF TRIOBP RSRC2 HAGHL AP4B1 ADH5 ORC6 NRF1 MBNL2 TMX3 SURF4 CNIH4 TNFRSF12A FERRY3 HNRNPR DLC1 MAGED2 FKBP5 VEGFA LMNA PYCR1 CFL1 SENP5 SEMA4D CENPI SAA2 CD46 CENPL ATP5MG PXN POLG2 PSMA2 MAPK8IP3 DNTTIP2 PPM1B AK2 SNX15 SS18 ZNF407 MDM4 KBTBD2 SNX5 LAMP1 SLC25A3 P3H1 STARD3 HNRNPD ZKSCAN5 NUMB LPAR2 NOP14 SCAMP3 PSMD13 ENSA SCARB1 KIF18B THTPA PHYKPL SNRPA1 APLP2 DGCR8 TAGLN M6PR CRACR2B WASHC1 CCDC18 EMD CSNK1E TCIRG1 TP53BP1 UQCRB GADD45A PFAS PRUNE1 RASAL2 TRA2A CUL1 HIRA RNF40 MLPH SDCBP EPOR CLK3 HYOU1 DEK EIF4B SEPTIN2 WDR6 CPNE1 RSPRY1 HSPA14 CDK5RAP3 POLM MRPL36 PCNT ACBD3 TUFT1 FLOT1 MANBAL MBNL1 ATAD3B ZNF202 HNRNPAB AKR1B1 ZMAT3 GALNT11 CDCP1 TRIP6 NDUFA10 CYP21A2 BNIP2 ZNF687 DENND10 ABCF1 TEAD4 CSRP1 GOLGB1 SRP19 SOD2 PCNP PDLIM1 MBIP CCDC125 DTL SLC37A2 TMEM41B DDX51 ATP6V1G2 DONSON EED SELENOH MRPL43 EML3 TRMT112 ZFYVE28 NEMP1 WTAP ABCC5 ATP5MK POM121 NFYA EIF3I PKM MYEOV TTC7A ZHX3 IGF2BP2 SAE1 MCM7 TMEM11 ZSCAN21 CDK4 METTL25B ZGPAT CAPN10 EMSY BLOC1S5 HPCAL1 RBM39 ZNF263 MZF1 UBE2N RPS9 CAP1 RPLP0 BDNF PRMT5 RAB30 RMND5B SCRIB HS2ST1 ZNF598 NUP54 GMNN TOP3B LAMP2 SYNRG RCC1 RPL31 CEP170B PAXX ZNF775 FBXW11 RPS21 ELOB RPL30 ZGRF1 TMEM230 PICALM YWHAH LRCH4 CISD2 DNM2 FOS NPEPPS GBA1 ADM TMEM53 PPP2R2A SEPTIN6 CCDC32 RPL7A NUSAP1 TOMM40 FTSJ3 NAV1 RNF4 TOMM6 GTF2IRD2 TDG TRAF3 TRA2B PMS1 PRP4K GOLGA3 DDX55 CUL7 AMPD2 GCNT2 CHM FBXW5 EDEM3 MRTFA MOV10 SQSTM1 RTF2 TUBA1B CHKA ASCC3 EEF1A1 METAP2 TOP1 CTNND1 CHTF8 RBM3 PSMD11 CARS2 AXIN1 CENPN NGRN ITGA6 REX1BD SMNDC1 CDK17 NPIPB3 REPIN1 PQBP1 SVIL MAN2B1 KDM2B PCBP2 MON1B ZSCAN31 TRMU MRNIP SMG7 GOLGA8B TIMM9 CEMIP2 CENPT ARRB2 TBCE C12orf57 LPIN1 TMUB2 ZNF317 OSMR SLC75A1 UBA52 ATG16L2 ALG3 AKAP8L ANKMY2 ITPRID2 IQCC IREB2 OGA ANKLE2 SRA1 CDC23 TRAK1 REXO1 VPS26C NIPA2 PABPC4 BCLAF1 BSG CLCN2 PIP5K1A CMTM4 MYO9B PRR3 PSME1 CALCOCO1 TRIO FCHSD1 DRC4 CDR2 BCL2L11 MAMLD1 RABGEF1 WDR36 HAPLN3 TINAGL1 SPATA13 RPL13A FAM131A CSPP1 FDPS COA8 SAMD4A HP1BP3 SLC20A1 NDEL1 LZTFL1 NGLY1 LENG8 BIRC2 DOT1L CDK2 GSN ZFAND2B AFDN TNRC6A PITPNB ZBTB1 ZNF84 XPO1 SHQ1 SMN1 RSL1D1 SEC24C C12orf76 GDI2 ARHGAP17 GSPT1 SKP1 ERCC3 RPS24 MXRA8 HMGA2 CDIPT MRPL55 NPRL3 MBP LAMC2 ERCC8 PALM2AKAP2 SPRED2 EPS8L2 AP1G2 HMGN1 MGAT4B IER3 TRIM16 PRRC2A ALS2CL DVL1 RAB1A ANKHD1-EIF4EBP3 C11orf58 APOL1 ZNF552 RIOK3 CCM2 ABRAXAS1 CLDND1 ELK4 ANKRD9 PRDM2 CPSF3 RSBN1 ZNF669 CUTA SKA3 POLR1C FMNL1 HNRNPDL PPP2R5C RPL10 SLC25A39 ADCY6 ELP5 TCP1 ARIH2 CCDC14 FLNC NME1 TIMCC ING1 PHF11 NUP98 RSRP1 PDLIM7 CDC42EP1 ANKRD13D UBE2I PRDX1 RNASEK ATP6V0E1 TYK2 PRORP INO80E NADSYN1 ING4 UBE2J2 ZNF232 SDHAF2 ECHDC2 PRDM5 COMMD4 BCL3 LSM14B KHDC4 NFE2L2 BABAM1 NUMA1 EIF1AD EBP ZNF550 REV3L OPA3 BAIAP2 DYNC1LI1 SMARCD3 COMT ACAD8 SDF4 MRPL51 DNA2 SKIL ENO2 RAPGEF2 STAG1 BTG3 TGFBI TEX10 NUDCD3 TMEM205 GTPBP2 NPIPB5 ITGA10 DNAJC5 SELENOF ZNF829 TSPAN31 FUT8 WDR73 SLC39A9 RBM10 AKT1S1 U2AF1 C14orf93 KLHDC4 TRIM14 PTPRM VCPKMT RBM23 C7orf25 PTK7 PSMC5 POGZ ATXN7 GTPBP3 SMC4 SRSF4 NR4A2 DDX60L ATF6B CEP350 DHPS PSMD2 ASXL1 DCUN1D5 WDR74 BRD1 ATP13A3 CUL9 MARK3 LARP7 GTF2H4 ZNF140 MICALL2 C1orf52 MDM2 SMOX KIF21B HMG20B FDFT1 MINDY1 PUF60 CNOT2 SON WDTC1 PHF20 SPATC1L MXRA7 PALLD SLC43A3 ABL2 ANKRD11 NDRG1 ANAPC5 MED29 RPL32 SMIM29 PARP2 SEC31A CAMK2D DLGAP4 MBD1 NPIPA9 LPCAT4 EIF4E NELFE FAAP20 SNAPC5 LDHA NOL12 GLUL SEMA7A FAM53A TRIT1 AZIN1 GPSM2 NT5DC2 AFF4 HMGN3 TPCN1 MRPS2 C8orf82 SNX13 THOC5 BTBD3 KDM2A ARHGEF40 PRPF8 GOLGA8A DGKZ ROR1 CABIN1 DPAGT1 PIP4P2 MRPS33 PARD3 ARRDC1 TAF8 APEX1 GNAI2 EIF3E ST3GAL1 TENM3 APMAP PIDD1 CFAP20 NOLC1 BCCIP MICAL1 NCOA6 DSP PHB2 SACM1L ZNF75A PPM1J HMGA1 SRSF11 MARS1 PMS2 ACADVL TUT4 FAHD1 STING1 SUN1 DCAF10 ATP5F1D SMYD2 TMEM69 RHOA POLR2G GALT LSS CTBP2 RACGAP1 FBXW2 GSS DRG1 GEMIN6 RPL14 OAT RPS6KC1 TAF5L KIAA0753 TPST1 TENT2 CTNNA1 ABI1 CSNK1D NLK CHD3 EIF4G1 CNOT9 GPR137 KLHL21 ZNF562 CLK2 EIF4G3 ATRIP MSRB3 PFDN5 TRAPPC4 FASTK SRPK2 ZNF844 ODF2 ZFAND6 PPP6R3 FMR1 DCAF5 SLC35B3 AIFM1 ZNF449 TARBP2 TPRKB GRB10 WDR53 RAP1GDS1 HES4 HDAC6 MYO15B ACAA1 INSIG1 NPLOC4 CD151 CCS OGG1 DENND4C AMT MTRR GGT7 TXNRD1 SYF2 TTC3 DAP3 PTPRA SGCE ZNF787 MCRIP1 SIRT7 ANO8 NPIPB4 NAMPT YIPF5 OAZ2 DUSP10 MEAK7 JRK NAA25 DDIAS NDUFV3 DPP8 LRP10 ORMDL1 MGAT1 NMT1 TMEM79 CARD19 SLC25A35 KATNA1 SREBF1 FKBP3 CTSA NUP62 PAFAH1B2 FOXO3 P4HTM MAP3K11 DDX42 BUB3 NKTR RBBP6 C19orf44 SBF2 MLEC SARS1 RNPS1 HYPK AUP1 ZNF415 PHF1 CDIN1 ANKRD49 DDX5 PMPCA BUD31 PDIA6 MATCAP1 SEMA3B APTX POC5 AEBP2 ATF2 DLST EMP2 SEC22C XYLT2 DBF4B CPOX PML AXL MARCHF8 OXA1L AHRR KHDRBS1 GPRC5C MAT2A FHIP2B BRD9 HNRNPUL1 ZNF274 MAF1 DDX3X DEDD2 RBM33 SLC46A3 EIF4G2 ARGLU1 ARL6IP4 WDR35 HYCC1 POLL OSBPL7 TBC1D2B SGSM2 RECQL4 ATL2 PFKM COX7A2 U2SURP AGAP3 KCTD20 RALGPS2 SMARCE1 ATF3 ADRM1 FLII NPM1 HMBS DNMBP BACC1 SUGP2 E2F6 PFKL ATP11B INIP TNPO2 COG1 DENND5A WDR25 SAT1 CFAP298 NABP1 GNB1 UBR4 MIB2 HNRNPU S100A4 NSD2 OR4F29 C17orf58 PWWP2B BCS1L ELOVL1 ZNF837 PTK2 FAM120C FLNB PPP4C PHF8 MCM3 VEZT ZBTB17 CYFIP1 AKT2 USPL1 ZZEF1 SIRT1 IDI1 VPS29 PSMD6 EIF2B5 ANP32E ALKBH2 MSI2 APCDD1L CLK1 RFNG NOTCH2 SLBP POFUT2 SMN2 CORO1C ARPC4-TTLL3 GUK1 TPST2 RLIG1 GLRX MTDH PRELID3B HYAL2 GRPEL2 DNAJB12 PKP4 CHKB NFYC FAM91A1 FGFR1 CYRIB PCBP4 TIMM23B SUPT7L NPAS2 IPO5 RNF19A HAUS6 STX16 THBS1 SMPD4 SLCO3A1 TBCD EIF4A1 KIAA0586 YME1L1 QKI PAFAH1B1 ZDHHC5 SLC19A2 SPSB3 NXF1 NFE2L1 YWHAE SPPL2B KLHL20 MAIP1 TTC8 CD44 CANT1 RIGI RNF39 ZNF839 MICOS10-NBL1 ZWINT NSMF MSMO1 TSSC4 ARMCX6 CLCC1 AASDH MAEA CKAP2L PCLO PAK1 CTBP1 UNC13D RSBN1L BAG6 BRMS1 COQ3 TTC14 ARHGEF28 PDCD6 IMPDH2 MORN4 GUCD1 COX20 CARD16 SDF2 RPS3 TMEM259 RUFY1 RGL2 RPS15A EIF5 ROBO3 N4BP2L2 ZC3H7A SPAG9 MAP7D1 CDK11A PCID2 MICAL3 NUBP2 TSG101 SGSM3 SLC11A2 IVNS1ABP RGPD5 RNF146 EGFR MTMR11 HNRNPH1 TTLL3 DDX24 TUBA1A PDE4DIP RBM6 FCHSD2 TRIM11 ZNF638 ZNF7 TSC22D1 ELMOD3 RAD23A INTS12 ZNF268 DMWD NDUFV1 CNOT3 SFI1 OSBPL3 CSTF3 UBE2L3 SPG21 CCNB1 RITA1 CASC3 PHACTR2 PLEKHM1 QTRT1 ARID4B ARFGAP1 ATG12 TNS2 FLNA HIP1R UNC50 TTI1 LOXL2 CREBZF NBPF10 SPRTN EIF3F AP1G1 CLOCK RPE CHTF18 RPUSD4 HNRNPC SH2B3 ADAMTS16 IKBKB SLC37A4 MFF HNRNPH3 MED15 FAT1 BCL2L1 SLC38A1 CDCA3 RETSAT ST6GALNAC6 NONO RPLP1 AURKB PIN4 ERP29 FNDC3A SYS1 DPY19L4 ETS2 DENND1A RGPD6 ZNF384 IFRD2 FBXL14 UQCC1 CHD2 RBM14 NIP7 KCTD5 PAQR3 PABPC1 SBNO1 HIRIP3 PRRC2B CTNNB1 SFSWAP SLC7A6 TPT1 TSC22D2 BTF3 NBPF20 EI24 LRRC37A2 DUSP11 IFITM3 MKKS RANBP9 CHPF2 ANXA2 RBM4B GLYR1 HLA-DMA LARP6 ABCF2 PTP4A2 QSOX1 SRGAP2 HMCES BFAR LBH KAT6A MAPK12 PPP1CA DPM1 PALS1 TMEM167B XRCC6 WAC SLFN5 SRSF3 LMO7 SNRPD2 MEF2A TJP2 MUS81 CCNK FOXN2 HCN3 RPUSD3 TSPAN4 SCAND1 SERF2 VAPB NELFCD MET GPAT2 SUPT16H MAP2K7 STPG1 LRRC37A DHX38 LMCD1 NT5C3A VIM CHTOP DNAJB6 PSMA6 FOSL1 BEND7 PFKFB3 BOD1L1 PPP4R3A COASY IDS CTDSPL2 NCKAP5L IFNGR2 GTPBP6 ZNF12 GTF2IRD2B STAT6 YDJC EXOSC9 MIGA2 SRSF2 YKT6 KLC1 STXBP2 TFIP11 COL6A2 CDC25C ADARB1 CHRNB1
Column: 41419_2023_6342_MOESM5_ESM.xlsx-Supplementary_Table_1-Unnamed_15
Caption: evaluate the effect of apigenin on TNBC transcriptomes, RNA-seq was performed using mRNA from MDA-MB-23**1**  Supplementary Table 1

Paper: PMC10719380 (part 1 of 4)
